Paper: PMC4747393
Source: Rummagene, which extracts columns of genes from supplementary tables. Genes are given as human symbols even where the study used another organism, and not in the table's order.

Column: oncotarget-06-41108-s004.xlsx-Suppl_Table_3_-_all_variants-column_1
Caption: The list of all variants is given in **Supplemental Table S3**
Genes (59): MPO RAD50 MTOR RAD51D TIMP3 BRCA1 GLI1 TNFSF18 TLX3 STK11 NCOR2 OGG1 DDX3X APC DHFR CCND1 NOTCH1 MDM4 NCOR1 IGF1R XRCC1 ALK ESRRA FANCM ABL1 EPCAM CENPH GATA3 NTRK1 BRCA2 KNTC1 MDM2 PPARGC1A DICER1 FBXW7 TCF4 TSC1 CYP1B1 LEPR RNASEL CYP1A1 MGMT CDH1 NRF1 BARD1 TF ATM DDX27 COMT ERBB2 CHEK2 GRIP1 EPHB2 RXFP2 KMT2A ARID1A NCOA2 MUTYH RET

Column: oncotarget-06-41108-s005.xlsx-Suppl_Table_4_-_primers-GENE
Caption: sequence analyses in 12 samples and none showed loss of heterozygosity (LOH, listed in **Supplemental Table S4**)
Genes (20): NOTCH1 NRIP1 MTOR TF CCND1 APC NCOR2 LEPR EPCAM NTRK1 IGF1R RET KMT2A STK11 BRCA1 EPHB2 CDH1 MGMT COMT CYP1A1

Column: oncotarget-06-41108-s003.xlsx-Supp_Table_2_-_coverage-Unnamed_0; oncotarget-06-41108-s002.xlsx-Suppl_Table_1_-_gene_panel-Unnamed_1
Caption: Control analyses are described as Supplemental Materials (Supplemental Methods, Supplemental Figures S1, 2 and **Supplemental Table S2**)
Genes (154): TIMP3 PDGFRA FANCM SMAD2 NOTCH1 FAS DHFR ERBB2 MDM4 CHEK2 BMI1 JAK2 MAP2K4 RUNX1 FBXW7 PMS2 XRCC3 EPHB2 ARID1A ZWINT TLX1 SULT1E1 STS PDGFRB TGFBR1 TNFSF18 NRIP1 FANCG CTNNB1 NRAS CYP19A1 NCOA2 E2F4 MTERF1 CCNE2 XRCC1 ABL1 IGF1 MTOR CDT1 DDX3X HSD17B1 BMPR1A EPCAM SMAD4 CRYAA GLI1 FOXA1 ATM PGR PAX2 SULT1A2 KDR CAV3 GRIP1 IGF1R MGMT COMT NCOR2 BCL2L1 RB1 TCF4 MUTYH PTEN BRIP1 MSH6 BCL6 CAV1 LEPR RET KRAS AKT2 BRCA1 FOXO1 SULT1A1 TP53 TGFBR2 MAP2K7 IGF2 TSC1 SH3GLB1 TNFSF13B CYP1B1 BARD1 BRCA2 NCOR1 MDM2 CAV2 NBN BRAF DICER1 CDKN2B DDX27 APC HOXA9 PPARGC1A PALB2 CDKN2A GPER1 TFAP2A E2F1 KMT2A FANCE MEN1 NRF1 HOXA10 STK11 MET PGRMC1 GSTP1 MLH1 PIK3CA NCOA1 RNASEL OGG1 PDGFB ESRRA FGFR2 RAD50 PMS1 ALK HSD17B2 S100P HMGA2 KNTC1 MPO RAD51 TF CCND1 MSH2 BAX GATA3 NTRK1 VHL TLX3 HOXA11 CAMK2D KIT RXFP2 CDH1 HNF1B ESR2 OLFM4 MRE11 FOXO3 RAD51D CAPN9 BCL2A1 EGFR E2F3 CENPH CYP1A1 XRCC2 BCL2
